Gene lists read by software from the paper's tables and supplementary files (Rummagene). Names were converted to human gene symbols, whatever the organism studied; row order is not kept.

Genes (27): APOE BANF1 BBS9 BST2 CLDN6 DRAP1 DYNC2I1 FTL GAPDH HSPA8 ID1 LITAF MFGE8 MT-CO2 NDUFS2 PKM PPDPF RPS3 RPS4Y1 RPS9 SFRP1 SOX2 STC1 TKT TNNT1 UGP2 USP9X
Column: mmc2.xlsx-LiPSC_GR1_1_up-regulated-Symbol
Caption: only 98 differentially expressed genes among manually and robotically cultured hiPSCs (Figure 3B and **Table S3**)  Table S3. Differentially expressed genes in manually versus robotically cultured cells

Genes (68): AK4 ALYREF ATP5MK CCND1 CD9 CNN3 COPS9 COX5B COX6C COX7B COX8A CYCS DSEL DUSP6 ENY2 ERH FABP5 FKBP3 GLDC HMGCS1 HNRNPAB HSP90B1 HSPE1 HYOU1 IGDCC3 KDM1A KRT8 L1TD1 LSM3 LSM7 MARCKSL1 MDK MICOS10 MT1X MT2A NAA38 NICOL1 NUTF2 PABPN1 PCBP2 PDGFA PEG10 PMAIP1 POLR3G PPIB RANBP1 RPL21 RPL39 RPL41 RPLP2 RPN1 RPS21 RPS27 SEC61G SEM1 SLIRP SNRPG SPRY1 SRSF2 THOC6 TMA7 TMSB4X TOMM7 TUBB6 UQCRB UQCRQ UTF1 ZIC1
Column: mmc2.xlsx-LiPSC_GR1_1_down-regulated-Symbol

Genes (11): APOE ATP5F1E BEX1 COPS9 DNAJC15 H4C3 HNRNPAB POLR2L RPL22L1 SFRP1 SLIRP
Column: mmc2.xlsx-WA09_down-regulated-Symbol

Genes (43): ABCA4 AFP APOA1 ASGR1 BCL11B CDH9 CDX2 CUX1 CYP2D6 CYP3A4 CYP3A7 EN1 EOMES GAD1 GAPDH GATA4 GATA6 HAND1 HES4 HEY1 HEY2 HNF4A IRX4 KCNE1 KLF5 MAP2 MYL2 MYL7 NES NODAL NPPA OTX2 PAX6 PDGFRA RPL13A SATB2 SLC10A1 SLC17A7 SLC6A1 SOX17 TNNI3 TUBB3 VIM
Column: mmc3.xlsx-RT-qPCR_TaqMan_Assays_48_Gene-Gene_Query
Caption: a panel of 25 cell-surface cluster-of-differentiation (CD) antigens and intracellular proteins, including phosphorylated proteins (**Table S4**)  Table S4. Helios, TaqMan, Western blot, and Immunofluorescence reagents

Paper: PMC8693769
